Paper: PMC7407338
Source: Rummagene, which extracts columns of genes from supplementary tables. Genes are given as human symbols even where the study used another organism, and not in the table's order.

Column: cancers-12-01732.nxml--Gene
Caption: 0.0026; GSDPVTIFLR from VSIG4, ANOVA p-value 0.00089 and TAAQNLYEK from APOC2, ANOVA p-value 0.00014; **Table 6**  Results from the SRM analysis of the independent validation cohort. The values in bold letters assign significant abundant changesLRRC4BPARK7SERPINI1VSIG4APOC2CYCSGPNMBLCAT
Genes (32): LARP1B, HSP90AA1, JUNB, AK7, CTBS, NECTIN1, CRK, PLCL1, PARK7, NID2, IDS, DNMT3B, BPIFB1, NFKB1, VSIG4, LRRC4B, GPNMB, LCAT, SCGB1D2, MUCL1, SELENBP1, H4C1, QSOX1, VSTM2A, PLD3, ROBO1, CYCS, TPP1, CTSH, ALCAM, SERPINI1, APOC2

Column: cancers-12-01732.nxml--Protein
Genes (8): LRRC4B, CYCS, APOC2, VSIG4, LCAT, GPNMB, PARK7, SERPINI1
